Paper: PMC3543254
Gene lists read by software from the paper's tables and supplementary files (Rummagene). Names were converted to human gene symbols, whatever the organism studied; row order is not kept.

Column: pone.0053613.s006.xls-Sheet1-Unnamed_11; pone.0053613.s005.xls-Sheet1-Unnamed_11
Caption: last, showed similar levels of significance with those in the candidate selection analysis (p<0.05, **Table S5**)  Statistical results of 26 candidates in three different analyses. (XLS)  Click here for additional data file
Genes (492): TCOF1, CPAP, OR8B3, HLA-DRB1, NKAIN3, FIG4, CFAP58, DDI1, MAP3K4, BAIAP2, IZUMO1R, SARDH, ZNF878, KIAA1614, MBD5, TYW3, CFHR3, PLSCR2, GIMAP8, ARSB, FLNA, HIVEP3, OR8H3, THOC5, MAPKBP1, OR6Y1, GDF3, GTPBP10, KRTAP10-2, PRAMEF22, ZNF700, SLC35G6, CFAP65, OR4N2, HUS1B, ZNF543, GEMIN6, RTTN, CHIT1, CWC27, ATXN2, KDM4A, C1orf141, ADGRV1, INPP5F, SLC7A13, SLFN12, ZNF510, NBPF3, BTN3A2, VN1R4, KMT5A, OR9G1, PSG9, NBPF10, HS3ST3A1, DDX24, VCAN, AHCTF1, ZNF468, LRP4, CAPN3, SLC52A1, MICA, NBPF14, CIITA, CD96, AADACL3, SGO2, SPATA31E1, HNMT, BHMT, PRH2, CD33, ZNF595, SPATA31A6, NBPF1, CCDC63, CYP4B1, TMEM106B, TTN, USH2A, NRAP, PLCE1, TRIOBP, GOLGA6D, OR2AG1, ARHGEF10, UGT1A6, OR10G4, MASP2, GGT5, BPIFA2, MLH3, CCDC171, CYP2C19, NUP133, SPAG11B, EEF2K, CDH23, CD109, SIRPB1, APOB, SLC4A9, ATF6, RNF17, PRH1, ABCA8, SPATA19, XYLT2, ADAMTS20, CLCN1, LAMA2, PSG2, EME1, ZNF443, PSG4, ECT2L, HIVEP1, HLA-DMB, PLIN4, ATRX, ADAM15, OR10G7, BMP2K, UPK3A, SAXO6, FBXW10, CHSY3, POTEG, ZNF609, GANAB, ZFYVE28, OR10A2, OR2T12, DEFB1, DENND5B, FAHD2A, CRISPLD2, SETD9, IQSEC1, KAT6A, PTGER3, FSCB, ZNF253, UGT1A1, RNF149, FBN3, COL4A2, BTNL2, SP110, ZNF701, OR51Q1, PMS2, OR1L6, CYBRD1, COL22A1, HRNR, ERV3-1, ZNF844, IGSF10, B3GALT1, VSIG10, NADSYN1, MTMR4, CYP2C18, PRAMEF19, MCM8, SDCCAG8, GANC, TUBA3E, ANK1, PRPS1L1, PSG11, PLEKHG6, HDHD3, IGFBP1, PALD1, LGSN, BTLA, ERICH3, CAND2, OR2T27, HCAR2, SPINK5, DHRS11, TRPV3, HFE, CANX, KLF17, SLC9B1, PER3, STK32B, C5, CYP4A22, HLA-DQB1, LAMC2, TTC3, AHNAK2, NAA25, KNTC1, SETD2, SPACA7, ZNF736, TMPRSS7, CDC27, PRB4, HYDIN, OR8S1, SLC25A26, INPPL1, TBX1, SORCS1, PM20D1, PABPC1, TTC12, TAS2R43, AKR7L, MIA2, PARP4, YEATS2, HJURP, KIAA1217, CCDC157, AGAP5, TMIGD2, SLC38A9, TACC2, OR10G8, LAMA1, TOR1A, TMPRSS6, PEBP4, HLA-DRB5, COL5A3, RDH13, CDC42BPA, ANLN, EPHA10, CASP10, HSD17B14, SESN1, OR8A1, DNHD1, SVOPL, POTEH, FOXD4, KRT78, HLA-A, RPP38, ZNF208, USP40, ANKRD36, ZNF93, OR4M2, GALC, SMC5, POMZP3, NBAS, LRGUK, CA6, TMEM270, MUC17, SKA3, KCNK16, SPATA31C1, HHAT, PRAMEF10, DCTN4, SLCO5A1, CLEC4D, KRT32, EPB41L5, LRMDA, SEC31B, ISM1, FRG1, MTCL1, CMPK1, CTSH, RBM23, USP32, ADAMTS12, FGD2, CNTRL, MKI67, C4orf36, BCLAF1, CCDC91, GAS2L1, TLR1, FAM171A1, DNAAF2, CHD6, ACTR3C, ULK4, DSC1, NRDE2, GBP4, MEGF6, OR8H1, FBXW12, CCDC13, SIGLEC11, ZNF273, ACACA, GPR15, COL11A1, IGSF5, GOLGA5, FBXW10B, CCRL2, ABCA9, KNL1, TRIM5, NIBAN1, TMEM50A, ZNF148, UGT1A7, LILRA6, ACSL5, AXIN2, LRIG2, PRAMEF1, USP30, GLT8D2, FAM86B1, BAGE3, SRA1, CNDP1, OR13C5, IMPG1, OR10G2, BCAS1, PARP8, USH1C, IL31RA, RIN2, PCMTD1, ZNF98, CNTN5, FSIP2, MTMR6, LTF, ANKRD30A, PHF21A, AMTN, OR51A2, ERC2, ARSK, PXDC1, BAZ2B, PKD1L1, TBC1D14, AQP7, MPRIP, DUS4L, DMBT1, STK31, NETO1, OR13C2, POTEF, SDC2, RP1, OR5H15, SPATS1, ELN, ZNF7, ADGRF1, PERP, TSGA13, SKIC3, HIVEP2, B9D2, FAT2, LACC1, EEPD1, UBD, COG1, PLD2, ZNF106, S100A7A, EIF2AK1, APOBEC4, HTR3D, TAS1R1, CARF, GLT6D1, KRTAP10-6, OR10C1, RGPD3, BNC2, TNS1, PGBD1, LOXL3, SIRPA, M6PR, CASP8, TEX55, ADAMTS2, LRIT3, BCR, ZNF479, DNAH5, LITAF, CHI3L1, NPR3, HCAR3, TRARG1, TXNDC2, FANCE, LZTFL1, PRSS2, FREM1, GFM2, NOMO1, PRSS3, TMEM52B, TNN, MX2, TBATA, MCM3AP, SPATA31C2, ARHGAP21, KIR2DS4, MGA, ELP2, HOATZ, ZNF347, USP6, RHCE, CCDC66, ZNF462, IP6K2, THEMIS2, PSG6, BCO1, ZNF717, OR51V1, KRT24, NOC3L, TSC1, OR8B2, PRAMEF2, POTEC, FOLR3, BPIFB3, TAS2R38, KCNJ12, CARD6, OSCP1, UMODL1, TTF1, NREP, DISP3, FAM135B, IGSF3, BAGE4, PTPRD, CCDC74B, FRG2C, SEC22B, NUP210L, SETBP1, SLC33A1, PRKCQ, NCKAP5, HELZ, AHSG, SPRR1B, MATN2, RP1L1, RETSAT, ZNF99, PLA2G4E, CMYA5, POSTN, PSG1, TSTD2, DNAH17, NBPF9, LARP7, ADGRE1, OXGR1, SLC6A12, A2M, CD200R1, ZNF492, CASQ2, LRBA, SPAG16, CLEC12B

Column: pone.0053613.s006.xls-Sheet1-Unnamed_19
Genes (22): HLA-DMB, CIITA, MASP2, GBP4, BPIFB3, LTF, HLA-DRB5, BTNL2, C5, HFE, DMBT1, HLA-DQB1, CLEC4D, CHIT1, HLA-A, IL31RA, DEFB1, TLR1, CD96, PMS2, INPPL1, MICA
